Paper: PMC6883333
Source: Rummagene, which extracts columns of genes from supplementary tables. Genes are given as human symbols even where the study used another organism, and not in the table's order.

Column: mmc3.xls-Table_S2_Antagonism_genelist-Unnamed_9
Caption: for mutualism, 85.7% for antagonism, 85.9% for aggression, and 85.4% for altruism (Tables S1, **S2**)  Table S2. Gene Annotation of Significant SNPs for Body Mass Detected by an Antagonistic Model, Related to Figures 4–6
Genes (44): TBC1D10B, SLC36A1, DUSP3, TNNC1, NACC1, LRP1, MAT2A, B4GALNT4, PPIP5K1, ZNF362, NBEAL1, RHAG, GUCA1B, LAMB1, NSF, UBR4, BRSK2, PRKAG2, USP21, KAT7, CLPP, HSD3B7, TNRC6C, CDK5R1, TKT, MYG1, OARD1, FAM187A, CA10, SFXN1, VPS9D1, ADAMTSL5, BCL2L1, YIPF1, ECM2, WFDC1, VPS13D, TIMM29, UTP4, G6PC1, GTPBP1, CACNA1A, IER2, PRR14L

Column: mmc5.xls-Table_S4_Altruism_genelist-Unnamed_9
Caption: for antagonism, 85.9% for aggression, and 85.4% for altruism (Tables S1, S2, S3, and **S4**)  Table S4. Gene Annotation of Significant SNPs for Body Mass Detected by an Altruistic Model, Related to Figures 4–6
Genes (109): MLLT1, PTK6, OTOGL, FOXO1, RNF182, MAPRE1, GPR101, STAR, GNAI3, ZFHX3, COX5B, TNFRSF14, ARHGEF6, PHACTR3, THRB, CPT2, ADORA1, PEDS1, HNRNPA0, MIER3, RFK, CDKN1C, MCF2L, MAP7, SAMD10, PRRG1, CCDC181, WFDC1, ADAMTSL5, CCN1, NOTCH2, TAB3, CEBPB, RBMX, APEX2, RASSF2, PHYHIP, CAB39, PORCN, TM9SF2, PCSK5, NGRN, SESN3, ARHGEF9, FOXN3, MOB2, NFIC, RASSF8, NDUFA7, SH2D1A, C7, AMBRA1, CTTNBP2NL, GPR160, SFXN1, VWF, NFYA, ACACA, ELMOD3, DNMT3B, MKNK2, ZNF408, ZBBX, UTP4, SIL1, MYO1F, TBC1D25, ADAM9, HSD17B3, TOR1AIP2, WAS, VPS9D1, B4GALNT4, ADAMTS13, PDLIM3, ZDHHC5, ELAPOR1, ARHGEF17, LRIF1, MAGOHB, SLC38A3, GCSH, TRPM5, ADAMTS10, PPIA, HAUS5, HMCN1, MAGI2, CFP, GNAT2, ATXN7L2, GDPD5, P2RY4, ADGRD1, CAPZA1, MMP9, CD40LG, GRID2, SH3BGRL, PTPRQ, GJB1, SLC66A1, EMILIN3, SPINK1, TPD52L2, PDLIM4, ATL3, ATP11C, CRAT
